Source: Rummagene, which extracts columns of genes from supplementary tables. Genes are given as human symbols even where the study used another organism, and not in the table's order.

Genes (10): BCL11A GATA1 HES6 HIC2 KLF1 LYAR MYB NFIC TAL1 ZNF410
Column: 277_2025_Article_6548.nxml-Table_3-Transcription_factor

Paper: PMC12431938
